Paper: PMC6327059
Gene lists read by software from the paper's tables and supplementary files (Rummagene). Names were converted to human gene symbols, whatever the organism studied; row order is not kept.

Column: 41467_2018_7927_MOESM5_ESM.xlsx-shEg5_1-Supplemenary_data_2_Numbers_of_gene-trap_insertions_per_gene_in_Eg5-depleted_KBM-7_cells_versus_control_KBM-7_cells
Caption: The virtually complete cell death after BRCA**2**  Supplementary Data 2
Genes (1746): AAK1, ABCA10, ABCA2, ABCA6, ABCA9, ABCB8, ABCC1, ABCG1, ABHD10, ABHD14A, ABHD15, ABHD2, ABR, ACACA, ACAP1, ACCS, ACOT7, ACOX3, ACSBG1, ACSM1, ACTA2, ADA, ADAM15, ADAM23, ADAMTS14, ADAMTS20, ADAP1, ADAP2, ADCK1, ADCY9, ADGRA2, ADGRB1, ADGRG3, ADGRG5, ADGRV1, ADH4, ADI1, ADK, ADORA2B, ADORA3, ADPRHL1, AEN, AFF1, AFF3, AFG1L, AGBL5, AGFG2, AGMO, AGO2, AGO4, AGPAT3, AHI1, AHRR, AIRIM, AK3, AKAP13, AKAP19, AKAP8L, AKNA, AKT1S1, ALDOA, ALG13, ALKBH2, ALKBH6, ALLC, ALS2, AMMECR1, AMN1, ANGPT1, ANGPTL6, ANK1, ANKLE1, ANKRD11, ANKRD12, ANKRD17, ANKRD28, ANKRD33B, ANKRD34A, ANKRD55, ANKRD7, ANKS1A, ANO5, ANP32B, ANPEP, ANTXR1, ANTXR2, ANXA3, ANXA5, ANXA6, AOPEP, AP4M1, AP4S1, APBB1IP, APOBR, APOC4, APOL3, APP, ARAP1, ARG1, ARHGAP15, ARHGAP22, ARHGAP25, ARHGAP27, ARHGAP9, ARHGDIB, ARHGEF10, ARHGEF2, ARHGEF3, ARHGEF6, ARID1A, ARID1B, ARID2, ARK2N, ARL3, ARL6IP5, ARL6IP6, ARL8B, ARMC5, ARMC7, ARMCX3, ARMH1, ARNT, ARPC4, ARPC5L, ARRB2, ARRDC3, ARSB, ASAP1, ASB3, ASIC2, ASPH, ASXL2, ATF2, ATF7, ATG16L2, ATG4C, ATM, ATP10A, ATP13A3, ATP2B2, ATP2C2, ATP5F1A, ATP5MC2, ATP6V0A1, ATP6V0A2, ATP6V0D2, ATP6V1B2, ATP6V1H, ATP7A, ATP7B, ATP8A2, ATP8B2, ATP8B4, ATP9B, ATPAF2, ATXN3, AUTS2, AVEN, AVL9, AVP, AXL, B3GNT8, B4GALT1, B4GALT5, BAALC, BAIAP2L1, BANK1, BBX, BCAP31, BCAS1, BCAT1, BCAT2, BCL2, BCL2A1, BCOR, BEND4, BEND6, BEST1, BEX3, BICD1, BIK, BIN1, BIN2, BLOC1S4, BLTP3A, BLTP3B, BMF, BMPR1B, BRK1, BRME1, BSG, BSN, BTBD1, BTBD19, BTK, BTN3A1, C10orf105, C12orf42, C14orf93, C15orf61, C1GALT1C1, C1QBP, C1orf56, C2CD2, C2CD5, C3orf38, C5AR2, C5orf47, C6orf132, C8orf34, C8orf74, C9orf43, CABCOCO1, CACNA1C, CACNA1D, CACNA1E, CACNA2D4, CAD, CADM2, CALCRL, CALM1, CALM2, CALN1, CAMK2A, CAMK2G, CAP1, CAPZA1, CAPZA2, CARD11, CASK, CASP2, CASP8, CASS4, CAT, CATIP, CAVIN1, CBFA2T3, CBLB, CBX3, CBX4, CBY1, CBY3, CC2D1B, CC2D2A, CCDC152, CCDC181, CCDC34, CCDC57, CCDC69, CCDC7, CCND3, CCNY, CCRL2, CCSER1, CCSER2, CCT6B, CD109, CD200, CD244, CD247, CD37, CD52, CD68, CD70, CD72, CD81, CD84, CD86, CD99L2, CDC42EP4, CDH13, CDH23, CDH4, CDK6, CDKAL1, CDKN2A, CDKN3, CELF2, CENPN, CEP170, CEP57L1, CEP68, CEP76, CEP83, CFAP210, CFI, CFLAR, CGAS, CHD2, CHD7, CHD9, CHIC1, CHRM3, CHST13, CHST7, CHST8, CHSY1, CHURC1, CIITA, CIPC, CIZ1, CKB, CKS1B, CLASP1, CLASP2, CLCA2, CLCN7, CLDN14, CLEC16A, CLEC2B, CLEC9A, CLINT1, CLN6, CLSTN1, CLVS1, CMKLR1, CMPK1, CMSS1, CMTM4, CMTM7, CMYA5, CNBD2, CNKSR2, CNNM1, CNTLN, CNTN5, CNTNAP2, CNTNAP5, CNTRL, COL23A1, COL24A1, COL25A1, COL9A2, COMMD1, CORIN, CORO1C, CORO7, CPA2, CPD, CPEB3, CPNE7, CPNE8, CPQ, CPSF2, CPT1A, CPVL, CRACDL, CRADD, CREB3L1, CRIM1, CRLF3, CRTC3, CSK, CSMD2, CSMD3, CSRNP3, CSTPP1, CTBS, CTF1, CTNNA2, CTNNBIP1, CTNS, CTPS2, CTSE, CUBN, CUL1, CUTC, CXXC5, CXorf65, CYB5R4, CYBC1, CYRIA, CYTH4, DAB1, DAG1, DAPK1, DAPK2, DARS1, DBNDD2, DBP, DCAF12, DCHS2, DCLK1, DCP1B, DCST2, DCUN1D4, DCXR, DDB2, DDHD2, DDX6, DEAF1, DENND10, DENND1A, DGLUCY, DHRS13, DHRS7, DHX29, DHX33, DIAPH1, DIP2B, DIS3L, DISP1, DISP2, DIXDC1, DKK3, DLAT, DLC1, DLG2, DLG4, DLGAP1, DLX4, DMD, DMPK, DMRTA1, DMXL2, DNAH9, DNAJB12, DNAJC2, DNAJC3, DNASE1L1, DNMT3B, DNMT3L, DOCK11, DOCK4, DOCK5, DOCK8, DOCK9, DOK2, DOK3, DOP1B, DPAGT1, DPF3, DPH2, DPY19L4, DPYSL2, DRAM1, DRC10, DRC7, DRD2, DSC2, DSTYK, DTX1, DUS2, DUSP10, DUSP3, DYM, DYNC1I1, DYNC1I2, DYNC1LI1, DYNC2I1, E2F3, EAF2, EDA, EDC3, EDEM1, EDIL3, EDRF1, EFCAB11, EFHC2, EFTUD2, EHBP1, EHD2, EID2B, EIF4B, EIF4E, ELF1, ELF4, ELMO1, ELOVL6, EMILIN1, EML1, EML3, EML6, ENG, ENKD1, ENTREP2, ENTREP3, EPC2, EPN1, EPOP, EPS15L1, EPS8, ERAP1, ERC2, ERF, ERI1, EVI2A, EVI2B, EVI5, EVL, EXOC1, EXOC4, EXTL3, EYA3, EYS, FADS2, FAM107B, FAM117A, FAM124A, FAM135B, FAM13A, FAM171B, FAM177A1, FAM184A, FAM216A, FAM217B, FAM241A, FAM3C, FAM53B, FAM76A, FAM78A, FAM91A1, FAR2, FARS2, FASTKD1, FAT3, FBLN7, FBN1, FBXL13, FBXL22, FBXL6, FBXO30, FBXO36, FBXW11, FBXW8, FCER1G, FCHO1, FCHSD2, FDX2, FER1L6, FGD4, FGF6, FGR, FHIT, FHL2, FILIP1L, FKBP10, FKBP5, FLI1, FLYWCH2, FMNL1, FNBP1, FNDC1, FNDC3B, FNIP2, FOCAD, FOXK1, FOXN2, FOXO1, FOXP1, FOXP2, FRAT2, FREM2, FRMD4A, FRMD6, FRMD8, FRMPD2, FRY, FRYL, FSTL5, FTO, FYB1, G6PD, GAB2, GAB3, GALNT2, GALNT4, GART, GAS2, GAS2L1, GAS7, GATA1, GATD3, GBE1, GCSAML, GDF11, GEN1, GFER, GFI1, GFI1B, GFOD1, GGA1, GGA2, GGCT, GIMAP2, GIT2, GJA1, GLIPR2, GLRX2, GLYCTK, GMEB2, GNA15, GNAQ, GNB5, GNG7, GNPTAB, GOLGA1, GOLGA3, GOLPH3, GPA33, GPBP1L1, GPC3, GPC5, GPC6, GPN3, GPR107, GPR143, GPR55, GPSM3, GRID2, GRK2, GRM7, GRXCR2, GSAP, GSE1, GSG1, GSN, GTF2A1, GTF2A1L, GTF2A2, GTF2E2, GTF2I, GUCY1A1, GUCY1A2, GULP1, GXYLT1, H2BC21, HASPIN, HBB, HCFC1, HCK, HDAC11, HDAC4, HDGF, HDLBP, HECW1, HECW2, HELZ, HERPUD2, HEXA, HEXIM2, HGD, HIP1, HIPK1, HIRIP3, HIVEP3, HLA-DQA1, HLCS, HMBOX1, HMBS, HMCN1, HMGA2, HMGB1, HNRNPD, HNRNPF, HOMER1, HOMER2, HOXD10, HPCAL1, HPSE2, HS2ST1, HSH2D, HSP90AA1, HTR4, HTT, HYCC2, ICAM3, ICAM4, ID1, IDH3A, IFI16, IFITM1, IFNGR2, IFT122, IFT140, IFT74, IGF2BP2, IGF2BP3, IGFLR1, IGSF6, IGSF9, IKBKG, IL15RA, IL16, IL18RAP, IL2RG, ILDR1, INPP4A, INPP4B, INPP5B, INPP5D, INSYN2A, INTS8, INTS9, INTU, IPO11, IPO13, IQGAP2, IQSEC1, IRAG1, IRAG2, IRF2BP2, IRF5, IRGQ, ITGA11, ITGA5, ITGA9, ITGAE, ITGB1, ITGB2, ITPR1, ITSN1, JAG2, JAK2, JAML, JARID2, JDP2, JMJD1C, JPT1, JUP, KALRN, KANK4, KANSL1L, KASH5, KAT6A, KATNIP, KAZALD1, KCNE1, KCNH2, KCNH7, KCNH8, KCNN1, KCNN4, KCNQ1, KCNQ5, KCTD20, KDM1B, KDM2B, KDM3B, KDM5A, KHNYN, KIAA0040, KIAA0232, KIAA1958, KIF3C, KLF11, KLF13, KLF7, KLHDC10, KLHL21, KLHL33, KLHL42, KLHL9, KLLN, KLRC3, KLRG2, KPNA6, KRIT1, KRT10, KRT7, KSR1, KTI12, KXD1, KY, LACTB2, LAIR1, LAMA2, LAMP2, LARP1, LASP1, LATS2, LCP1, LCP2, LDB1, LEMD3, LETM2, LFNG, LHFPL2, LHFPL3, LHPP, LIF, LIMCH1, LIMD1, LIN7C, LINGO2, LIPC, LMLN, LMNA, LMNB2, LMO2, LNPEP, LOXHD1, LOXL3, LPAR1, LPAR5, LPAR6, LPCAT2, LPIN2, LPL, LPXN, LRP1B, LRPPRC, LRRC2, LRRC27, LRRC41, LRRC8D, LRRTM3, LSAMP, LSM12, LST1, LTAP1, LTB, LTN1, LUZP1, LY6E, LY6K, LY86, LYL1, LYPLA1, LYRM1, LYSMD2, LYST, LZTS2, M1AP, MAB21L1, MACC1, MACF1, MAD1L1, MAFB, MAFG, MAGI1, MAGI2, MAML2, MAML3, MAP3K12, MAP3K15, MAP3K5, MAP4K5, MAP7, MAPK6, MAPKAPK2, MAPRE2, MARK3, MASP2, MASTL, MATCAP1, MATN2, MAX, MBD5, MBNL1, MBNL3, MBP, MBTD1, MCM8, MCPH1, MCUB, MDM4, MECP2, MED12L, MED29, MED30, MEF2A, MEGF10, MEGF11, MEIS2, MESP1, METTL23, MFN2, MFSD2A, MGAT4B, MGMT, MIDEAS, MIER2, MIER3, MINDY3, MIP, MIX23, MKLN1, MKNK1, MLLT3, MLLT6, MLST8, MMAA, MMD, MMP25, MMS22L, MOB1B, MOB2, MOB3A, MOB3B, MOB4, MOV10L1, MPP1, MPV17, MPZL1, MPZL3, MROH6, MROH8, MRPL34, MRTFA, MS4A13, MS4A7, MSI2, MSL2, MSN, MTAP, MTFR1L, MTHFR, MTMR1, MTMR2, MTMR9, MTPN, MYBL1, MYL11, MYL12B, MYLIP, MYLK, MYO10, MYO18A, MYO18B, MYO1D, MYO1F, MYO3B, MYOF, MYOM1, N4BP2L2, NACA, NAGA, NALCN, NANP, NAPB, NAV2, NBEA, NBN, NCALD, NCK2, NCKAP1L, NCOA2, NCOR2, NCR3LG1, NECAB3, NEGR1, NEK11, NEXN, NF1, NFATC1, NFATC2, NFE2L1, NFKBIL1, NIBAN2, NIBAN3, NIF3L1, NINJ2, NIPSNAP1, NKD1, NKIRAS2, NKX2-2, NLRP2, NME1, NME1-NME2, NME6, NME7, NOD2, NOL10, NONO, NOXRED1, NPHP4, NPR3, NQO1, NR1H3, NR5A2, NR6A1, NREP, NRIP3, NRL, NRM, NRXN1, NRXN2, NRXN3, NSD1, NSFL1C, NSMAF, NSUN6, NT5M, NTM, NTN3, NTRK2, NTSR1, NUP210, NXN, NYX, OAZ2, OFD1, OGT, OLFM2, OSBP2, OSBPL1A, OSBPL3, OSTM1, OTOGL, OXNAD1, OXSR1, P2RX3, P2RX5, PABIR3, PABPC4L, PACC1, PACS1, PACSIN2, PAFAH1B1, PAFAH2, PAK4, PAN3, PAPSS1, PARD3, PARD3B, PARP1, PARP16, PARP8, PARVB, PAX3, PAX5, PAX6, PBLD, PBRM1, PBX1, PBX2, PBX3, PCED1A, PCIF1, PCMTD1, PCNX1, PCNX4, PDE1C, PDE3A, PDE4B, PDE4D, PDGFD, PDK2, PDK3, PDLIM2, PDPK1, PDXK, PDZD7, PEF1, PER3, PEX14, PEX39, PFAS, PFDN1, PFDN4, PFKP, PFN1, PGAP1, PGBD4, PGPEP1, PHACTR1, PHC3, PHETA1, PHF19, PHF2, PHF6, PHF7, PHKB, PHLPP1, PHTF2, PIAS1, PIAS2, PIGK, PIGL, PIGP, PIGV, PIK3CD, PIK3R5, PINX1, PIP4P2, PIR, PITPNM2, PKD1L2, PKD2, PKIB, PKM, PKNOX2, PLA2G6, PLCB1, PLCB2, PLCE1, PLCG2, PLCH1, PLEC, PLEK, PLEKHA2, PLEKHA6, PLEKHF2, PLEKHG3, PLEKHM3, PLEKHN1, PLPP4, PLXNA4, PLXND1, PMF1, PMP22, PNKD, PNOC, PNPLA7, POC1A, POFUT3, POLDIP3, POLL, POLR3GL, POU1F1, POU2F1, PPARGC1B, PPAT, PPCDC, PPFIA1, PPM1H, PPP1R13B, PPP1R13L, PPP1R14B, PPP1R15A, PPP1R18, PPP1R9B, PPP2R2B, PPP2R3C, PPP2R5C, PPP3CC, PPP6R1, PPT1, PRAG1, PRDM10, PRDM16, PRDM2, PRELID3A, PRKACB, PRKAR1B, PRKCB, PRKCQ, PRKCZ, PRMT3, PRORP, PROSER2, PRPF38A, PRPF39, PRPSAP2, PRR14, PRTG, PRUNE2, PSD4, PSEN1, PSME4, PSMF1, PSTPIP1, PTBP3, PTEN, PTGER3, PTGIS, PTK2B, PTPA, PTPN14, PTPN21, PTPN22, PTPN6, PTPN9, PTPRA, PTPRE, PTPRS, PUM1, PUS10, PWWP2B, PXK, PXN, PXT1, PYM1, QTGAL, QTMAN, R3HDM1, RAB11FIP1, RAB11FIP2, RAB21, RAB2A, RAB33A, RAB3C, RAB3D, RAB3GAP1, RABEP1, RABGAP1, RAC2, RAD54L2, RAI1, RAI14, RAMP1, RANBP17, RAP1B, RAP1GAP2, RAPGEF2, RAPGEF4, RARG, RASA2, RASA3, RASGRF2, RASSF1, RASSF2, RASSF5, RASSF7, RBBP5, RBKS, RBL1, RBM15, RBM19, RBM20, RBM3, RBM39, RBM47, RBMS1, RCAN1, RCBTB1, RCBTB2, RCC2, RCL1, RCSD1, RDH10, RDH11, REDIC1, RENBP, REPS1, RERE, RFESD, RFX1, RFX5, RGS18, RHBDD1, RHEX, RHOBTB3, RHOC, RHOF, RHOG, RHOH, RHOQ, RILPL2, RIMS2, RIN3, RIOX2, RMI2, RNASEH2A, RNASEH2B, RNASEK, RNF125, RNF130, RNF152, RNF157, RNF166, RNF170, RNF212, RNF214, RNF24, RNF44, RNF5, RNLS, RNMT, ROBO1, ROCK1, RP1L1, RP2, RPGRIP1, RPH3A, RPL29, RPN2, RPS6KA1, RPTOR, RREB1, RSAD1, RSAD2, RSPH1, RSPH3, RSRC1, RTN1, RTN4R, RTN4RL1, RUBCN, RUNX1, RUNX2, RUSF1, RYK, S100A5, S100P, S1PR4, SAC3D1, SAMD13, SAMD4A, SAMTOR, SASH1, SATB1, SATB2, SBF2, SBNO2, SCAMP2, SCFD2, SCLT1, SCN1B, SCRN1, SDCCAG8, SELENON, SELENOP, SELENOW, SELL, SELPLG, SEMA3F, SENP3, SERGEF, SERP2, SERPINB8, SERPINE1, SERPINF1, SESN1, SET, SETBP1, SETDB2, SETX, SFI1, SFXN2, SGCZ, SGK3, SGSM2, SGTA, SH2B3, SH2D4B, SH3BP2, SH3BP4, SH3TC2, SIDT2, SIK3, SIPA1L1, SIT1, SIX4, SKAP2, SKIDA1, SLAMF1, SLC11A2, SLC12A6, SLC12A7, SLC14A2, SLC16A3, SLC16A4, SLC1A4, SLC1A5, SLC23A2, SLC24A3, SLC25A13, SLC25A19, SLC25A2, SLC27A1, SLC2A9, SLC30A9, SLC35A5, SLC35D1, SLC35G2, SLC37A1, SLC37A2, SLC38A1, SLC38A10, SLC38A5, SLC39A11, SLC43A3, SLC44A2, SLC49A4, SLC6A7, SLC7A6, SLC8A3, SLC9A1, SLC9A3, SLC9A9, SLCO2A1, SLCO4C1, SLX4IP, SMAD3, SMAP2, SMARCA2, SMARCA4, SMARCC1, SMARCD1, SMIM3, SMTNL2, SMURF1, SMYD3, SNAPC1, SNAPC3, SND1, SNTG1, SNUPN, SNX10, SNX14, SNX2, SNX29, SOCS6, SORBS1, SORT1, SPACA9, SPAG7, SPATA2, SPATS2, SPATS2L, SPCS1, SPHK2, SPI1, SPIDR, SPINT2, SPIRE2, SPN, SPON1, SPOP, SPPL2A, SPTLC3, SQOR, SRGAP3, SRGN, SRSF4, SSH2, ST13, ST3GAL1, ST3GAL3, ST3GAL6, ST6GAL1, ST6GALNAC3, ST8SIA4, ST8SIA6, STARD13, STARD9, STAT3, STAU2, STK10, STK17B, STK3, STK36, STK38, STK4, STRADA, STRBP, STRN4, STX11, STX7, SUFU, SUN1, SUN2, SUPT3H, SUPT7L, SUSD1, SUSD3, SUSD6, SUV39H1, SV2B, SVEP1, SVIL, SWAP70, SYCE2, SYCP2L, SYNGAP1, SYNJ2, SYT7, SYTL1, SYTL3, SZT2, TACC1, TACC2, TADA1, TAF5L, TAF6L, TAFA1, TAL1, TAOK1, TAPBPL, TARBP2, TATDN2, TBC1D10C, TBC1D22A, TBC1D2B, TBC1D5, TBC1D8, TBCCD1, TBCD, TBCK, TBK1, TBKBP1, TBL3, TBPL2, TCEANC2, TCF4, TDP1, TDRD3, TEC, TENT5A, TESC, TFB2M, TFDP2, TFPI, TG, TGFB1, TGFBR2, THBS3, THRA, THTPA, THUMPD2, THUMPD3, TIMMDC1, TIPE2, TJP1, TJP2, TK2, TLK1, TLR9, TM2D2, TMBIM1, TMBIM4, TMBIM6, TMEM132B, TMEM140, TMEM163, TMEM164, TMEM187, TMEM192, TMEM222, TMEM273, TMEM38A, TMEM39A, TMEM51, TMEM59, TMEM62, TMEM94, TMPRSS4, TMT1A, TMTC2, TMX1, TMX3, TNFRSF11A, TNFRSF14, TNFRSF1A, TNFRSF8, TNFSF12, TNK2, TNKS, TNRC18, TNRC6B, TNS4, TOMM40L, TOR1AIP1, TOX, TP53BP2, TP53INP1, TP73, TPM4, TRAF3, TRAF7, TRAFD1, TRAM1, TRANK1, TRDMT1, TREML2, TRHDE, TRIM22, TRIM27, TRIM28, TRIM34, TRIM37, TRIM6-TRIM34, TRIM7, TRIO, TRIP4, TRIP6, TRMT1, TRMT2A, TRPC6, TSC22D4, TSN, TSNAX, TSPAN10, TSPAN14, TSPAN16, TSR1, TTBK2, TTC21A, TTC29, TTC7A, TTC9, TTC9C, TTI2, TTLL12, TUB, TUBA1C, TUBA4A, TUBA8, TUSC3, TXNDC12, TXNRD2, U2AF1L4, U2AF2, UBA5, UBA6, UBASH3B, UBE2B, UBE2D3, UBE2H, UBE2M, UBE2V1, UBE3D, UBOX5, UBR2, UBR4, UBR5, UEVLD, ULK4, UNC119B, UNC5A, UNC5B, UNC5D, UNK, UPF2, UPF3A, UQCC1, UQCC3, UQCR10, UQCRB, UQCRC1, URM1, USP1, USP10, USP15, USP16, USP24, USP25, USP32, USP4, UST, UTRN, UVRAG, VAV3, VCL, VDR, VIP, VPS13A, VPS18, VPS26C, VPS33A, VPS37B, VPS37C, VPS4A, VRK2, VSIR, VTI1A, VWDE, WAC, WASF2, WASHC4, WBP1L, WDFY2, WDR3, WDR43, WDR44, WDR70, WDR73, WDR76, WDR81, WEE1, WIPF1, WIPI1, WRAP53, WT1, WWC3, WWP1, XIRP2, XKR6, XPNPEP2, XPO4, XPO7, XXYLT1, XYLT1, YAF2, YAP1, YIF1B, YPEL2, ZBBX, ZBED8L, ZBTB14, ZBTB16, ZBTB20, ZBTB26, ZBTB37, ZBTB4, ZBTB47, ZBTB7B, ZC3HC1, ZCCHC10, ZCCHC3, ZCCHC7, ZDHHC14, ZDHHC3, ZFAND3, ZFHX3, ZFX, ZHX1, ZHX3, ZKSCAN5, ZMIZ1, ZMYM1, ZMYND11, ZMYND12, ZMYND8, ZNF143, ZNF175, ZNF2, ZNF232, ZNF250, ZNF280D, ZNF365, ZNF384, ZNF397, ZNF428, ZNF44, ZNF445, ZNF461, ZNF507, ZNF516, ZNF521, ZNF565, ZNF580, ZNF605, ZNF655, ZNF692, ZNF696, ZNF71, ZNF710, ZNF740, ZNF766, ZNF770, ZNF787, ZNF790, ZNF800, ZNF804A, ZNF804B, ZNF827, ZNF90, ZNRF1, ZNRF2, ZRANB3, ZSCAN31, ZYG11B, ZZEF1
